Paper: PMC5617421
Gene lists read by software from the paper's tables and supplementary files (Rummagene). Names were converted to human gene symbols, whatever the organism studied; row order is not kept.

Column: oncotarget-08-61253-s002.docx-0-Gene
Caption: the current study. The general characteristics of the studies of eligibility are presented in **Supplementary Table 1**
Genes (17): APC, ARHGAP24, CDH1, CDH13, CYGB, DAPK1, FHIT, GSTP1, HOXA9, MGMT, PCDHGB6, RARB, RASSF1, SEMA3B, SHOX2, TERT, WT1
